Gene lists read by software from the paper's tables and supplementary files (Rummagene). Names were converted to human gene symbols, whatever the organism studied; row order is not kept.

Genes (6): STIM1, ORAI1, SLC44A1, SLC44A3, SLC44A4, SLC44A2
Column: 41467_2026_78030_MOESM13_ESM.xlsx-Fig2C_M-Unnamed_0

Paper: PMC13696713
